Paper: PMC3205944
Gene lists read by software from the paper's tables and supplementary files (Rummagene). Names were converted to human gene symbols, whatever the organism studied; row order is not kept.

Column: v1.xml-Table_1-Unnamed_0
Genes (6): BAG6 C6orf47 CLIC1 GPANK1 MSH5 PRB3
